Source: Rummagene, which extracts columns of genes from supplementary tables. Genes are given as human symbols even where the study used another organism, and not in the table's order.

Genes (17): DVL1, WNT10B, GLI2, WNT5A, PTCH1, FZD5, FZD4, GLI3, DVL3, ROR2, FZD2, GLI1, SUFU, WNT7A, WNT4, AR, WNT10A
Column: fonc-14-1417607.nxml-Table_1-MIM_number

Paper: PMC11176553
